Paper: PMC12684559
Source: Rummagene, which extracts columns of genes from supplementary tables. Genes are given as human symbols even where the study used another organism, and not in the table's order.

Column: JAH3-14-e040616-s001.pdf-1-Valve
Genes (12): C2, C3, C7, C9, C6, SUPT20H, BBS9, TBL1XR1, C5, PLAC8, C4A, C12orf57
